Paper: PMC11335273
Gene lists read by software from the paper's tables and supplementary files (Rummagene). Names were converted to human gene symbols, whatever the organism studied; row order is not kept.

Column: 18_2024_5389_MOESM1_ESM.docx-2-Protein
Genes (29): BAZ1B, CCNL2, CNOT12, CRMP1, DDX3X, DPYSL3, EPB41, GTF2I, H2AX, HMGA1, HSPB1, LMNB1, LMNB2, MAPK3, MAPT, MCM2, NUCKS1, NUCLEOLIN, PARD6A, PDCD4, PIMREG, RAP1GAP, RRM2, SRC, SRSF9, TOP2A, TPX2, VIM, YAP1

Column: 18_2024_5389_MOESM1_ESM.docx-5-Human_Gene
Genes (26): BEND4, CLDN1, CLDN4, CLDN6, COL4A5, COL5A2, COL9A3, CYP1B1, CYP26B1, DLK1, ERBB3, GJA1, GJB7, MAL, PCSK6, PID1, PLP1, PLPPR1, RARRES2, SELENOP, SEMA3B, SLC39A8, SMIM5, SPON1, TPPP3, VRK2

Column: 18_2024_5389_MOESM1_ESM.docx-6-Human_Gene
Genes (11): CLIC1, COL9A1, GEM, LAMA5, NHLRC4, P4HA2, RGS11, SYTL1, TEKT2, UBXN10, WNT9A
